Source: Rummagene, which extracts columns of genes from supplementary tables. Genes are given as human symbols even where the study used another organism, and not in the table's order.

Genes (6): IL6, IL10, CXCL1, CCL2, GAPDH, CXCL10
Column: 10020_2020_Article_221.nxml--Gene
Caption: Green (Roche Diagnostics, Mannheim, Germany). The primer sequences are listed in Tables 1 and **2**  Human primer sequences for the real-time PCRGAPDHIL-1βIL-6IL-10TNF-αCXCL1CXCL10MCP-1

Paper: PMC7662026
